Gene lists read by software from the paper's tables and supplementary files (Rummagene). Names were converted to human gene symbols, whatever the organism studied; row order is not kept.

Genes (43): ABCC1, ACHE, ADRB1, APEX1, BMP2K, CASP6, CASP8, CCR1, CFD, CHRM4, CLK4, CTSD, CYP3A4, CYSLTR2, ERAP1, FGR, FYN, GLRA1, GPR55, GRM5, HRH3, ITK, KDM6B, LGALS3, NAMPT, NFE2L2, NFKB1, NOX1, NR3C2, NTRK3, P2RX7, PDGFRA, PLAT, PRCP, RORB, SLC40A1, SLC9A1, STING1, TLR8, TMPRSS6, TRIM24, WDR5, ZAP70
Column: Table2.xlsx-Berapros-sampleID

Genes (93): AAK1, ABCC1, ACHE, ADAM10, ADORA1, ADRB1, APEX1, AURKB, BMP2K, C5AR1, CACNA1B, CASP6, CASP8, CCR1, CDK5, CFD, CHRM4, CHRNA1, CHRNB4, CHUK, CLK1, CLK4, CNR2, CSNK2B, CTSD, CYP3A4, CYSLTR2, DPP8, ERAP1, F13A1, FGR, FPR1, FPR2, FYN, GBA1, GCK, GLRA1, GPR55, GRIN1, GRM5, GSTP1, HIF1A, HRH3, HTR2A, HTR2C, ITGB3, ITK, KDM1A, KDM6B, KIF11, KLF5, KLK7, LGALS3, NAMPT, NFE2L2, NFKB1, NOX1, NR1I2, NR3C2, NTRK3, NTSR2, P2RX7, PDGFRA, PIK3CB, PIK3CD, PIK3CG, PIK3R1, PLAT, PRCP, PRSS1, PTGER4, PTGFR, PTGIR, PTGS1, PTPN1, PTPN2, QRFPR, RORB, S1PR5, SCN4A, SLC2A1, SLC40A1, SLC6A5, SLC9A1, STING1, TACR2, TLR8, TMPRSS6, TOP1, TOP2A, TRIM24, WDR5, ZAP70
Column: Table2.xlsx-Intersection_target-Berapros

Genes (126): ABCB1, ACACB, ACVR1B, ADAM10, ADORA2B, ADRB1, AKR1C3, ALOX12, ALOX5, ALPL, ANPEP, APEX1, AR, AURKB, BRD2, C5AR1, CA6, CACNA1H, CARM1, CBX4, CCR2, CDC25B, CDC25C, CDC7, CDK1, CHEK1, CHRM1, CHRNB4, CLK2, CSNK2B, CTSD, CXCR4, CYP1B1, DCUN1D1, DRD1, DRD2, DUSP3, DYRK1A, EGLN1, EPHB2, ERAP1, ESR2, EZH2, F13A1, FCGRT, FFAR2, FFAR4, FGR, FLT1, FPR1, GLI1, GLI2, GLS, GPBAR1, GPR55, GRM5, GSTP1, GUSB, HDAC11, HDAC2, HDAC7, HDAC9, HSP90AA1, HTR2C, HTR7, IMPDH2, ITGB1, ITK, KCNH2, KDM1A, KDM5A, KEAP1, KIF11, KLF5, KLKB1, LDHB, LGALS3, MAOA, MAP2K7, METAP2, MMP7, MPL, NFKB1, NISCH, NLK, NOX1, NR1I2, NR3C2, NR4A1, NTRK3, P2RX7, PDE11A, PDE3A, PDE3B, PDGFRB, PIN1, PLAT, PLAU, PREP, PRKACA, PRKCD, PRKCZ, PSMB1, PSMB9, RET, RPS6KA1, RPS6KA3, RPS6KA6, SLC1A3, SLC2A1, SLC40A1, SLC9A1, SOAT1, STING1, TDO2, TDP1, TERT, TFPI, THRA, TLR9, TOP1, TOP2A, TRIM24, TYMS, TYRO3, XDH
Column: Table2.xlsx-Intersection_target-Harmalol

Genes (26): ACHE, AR, CASP8, CDK1, CDK5, CXCR4, CYSLTR2, DRD2, ESR2, EZH2, FYN, GRM5, HDAC2, HIF1A, HSP90AA1, ITGB1, ITGB3, MAOA, NFE2L2, NFKB1, PDGFRA, PIK3R1, PRKACA, PTGS1, SLC2A1, TLR9
Column: Table2.xlsx-Core_target_protein-Unnamed_1

Genes (25): AR, CASP8, CDK1, CHEK1, CXCR4, ESR2, EZH2, FGR, FYN, HDAC2, HIF1A, HSP90AA1, ITGB1, KDM1A, NFE2L2, NFKB1, PDGFRA, PIK3CB, PIK3CG, PIK3R1, PRKACA, PTGS1, TLR8, TOP2A, TYMS
Column: Table2.xlsx-Core_target_protein-Unnamed_3

Genes (10): ABCC1, CXCR4, EZH2, FYN, HIF1A, HSP90AA1, NFKB1, PIK3CG, PIK3R1, PRKACA
Column: Table2.xlsx-autodock-Unnamed_0

Paper: PMC13574599
